Paper: PMC5793348
Source: Rummagene, which extracts columns of genes from supplementary tables. Genes are given as human symbols even where the study used another organism, and not in the table's order.

Column: 12864_2018_4492_MOESM6_ESM.xls-PANTHER_BP-Unnamed_2; 12864_2018_4492_MOESM6_ESM.xls-PANTHER_BP-Unnamed_7
Caption: involvement of 21 genes in the muscle organ development process (Table 3, Additional file **6**)  miRNA target genes belonging to the muscle organ development process (PANTHER). (XLS 43 kb)
Genes (21): CDH24 PDLIM2 LPP CACNB2 MYO10 MEF2A HOXC13 PAX7 LHX8 MBNL1 PAX3 HOXA9 MYO1C LHX5 DLX3 OTX2 LEF1 HOXB4 MYO5A HOXA13 HOXA11

Column: 12864_2018_4492_MOESM4_ESM.xls-PATHWAY_STUDIO-Unnamed_2; 12864_2018_4492_MOESM4_ESM.xls-PATHWAY_STUDIO_unique-Gene_symbol; 12864_2018_4492_MOESM4_ESM.xls-COMMON_TARGETS-Pathway_Studio_targets
Caption: and miRanda were used for the miRNA target gene prediction. TargetScan search resulted in 51**4**  Target gene prediction for identified miRNAs (TargetScan; Pathway Studio Web, Elsevier, Netherlands). (XLS 2245 kb)
Genes (2381): LEF1 IL6 FKTN FMO4 RHOJ CASP2 PHF8 CDKN2B ZNF395 PJA2 DTX1 SLC20A2 HIC2 SIX1 PPP1R12B NEDD4L FABP3 TMEM200A COLEC12 STAT3 CITED2 PIGZ ARHGEF19 PTEN LHFPL2 TMEM178A PIP4P1 PAFAH1B1 FRAS1 SEPHS1 LMNA ACYP2 WNK3 MAPKAPK2 CDK13 VDAC1 HAND2 DCUN1D4 CLDN1 SOCS2 MYH2 TSTD2 LSM14A UBASH3B FADD CHST15 WASF3 APLP2 NAIF1 CRKL TNF COL15A1 GPR37 FAT4 RCAN2 GAB1 YPEL3 HOXC11 BMP4 TCF7L2 IPO11 NACC1 TRAF3IP2 GSK3B SLC26A7 ATG5 BDNF FBXO28 TTYH2 SERPINH1 CCNT1 AP1G1 DBNL TFAP2D FLRT2 ARFIP2 PRF1 MXRA5 ASB3 NCOA3 ROCK2 SS18L1 CCNB1 ARL4C NRF1 CD44 ARC STRN4 SLC6A6 MMP2 PER2 NISCH DYRK1A DLC1 REST CHMP2B ULK1 RECK SYNDIG1 TESK2 RNF138 FRMD5 TMEM169 RB1 FBXL16 NPTX2 SMARCA4 DNAJC13 VPS4B IL2 ZNF217 CDK19 EED NOVA1 PHF6 ADD3 E2F1 LOXL4 NPEPPS NFKBIA RPS6KA4 ACAT2 PTK2 PDE7B TTC7B CPED1 IFNGR1 PRKCE MICB EDARADD ARPC1A INO80 RGL2 CDC42 TACC2 CLINT1 TBC1D22A CNNM1 GATA3 PTBP2 BMP2 DND1 AR CNTNAP4 STMN1 MT-CO1 ADGRL4 ATP6V0B CDH2 ELF2 SDC2 ARID3B TNIP2 RBM24 DNAJB11 IL6ST TMEM128 TNFAIP3 TMF1 MTX1 GLTP CCNK ICAM1 RNF111 MIDEAS KSR2 ABCB9 CEP44 TNPO2 NAGPA SELENOI CDC37 SHROOM4 CTLA4 RLF PCSK6 GRB10 DNAJC14 VAMP5 RELL1 STX1A LRRC8A BMP10 ADAM12 VAV3 POLR3B PTGFRN CHIC2 MGAT4B BRAF ZDHHC7 DACT3 PRTG ZFP36 KCNS3 MMP1 KIF13B FGF2 PDE8A FZD6 ZNF609 ACVR2A FRS3 RNF44 MAP3K5 MIER3 DLX5 IRS1 SLC37A3 STK24 TRIM26 SOX6 CYFIP2 YIPF4 ANGPTL4 DNAJA4 ABCD1 LYN SUZ12 RAP2A EMB MAML1 ALCAM FN1 CDX2 IKBKB TTYH3 CTDSP1 CHFR SOCS1 GOLPH3 SCARB1 CYTH3 KDM3A AFAP1L2 NEUROD1 DAB2 ZBTB47 NET1 CYC1 SMIM14 TENM1 COL4A1 ITGA5 SUFU ATP2B2 GRN PHF1 SIAH2 HSPA5 VAMP4 MAP4K5 ERC2 DIXDC1 SHROOM2 ASF1A SLC22A7 MMP14 TJAP1 PLIN3 NUAK1 HMOX1 NUDC NOTCH2 PTCH1 SACS TMEM266 CCDC71 UNKL HSD3B7 CHST2 SAP30 HMGCR CNNM2 PTGFR ENAH HNF4A NOS3 HUNK PAN3 TCEANC2 DROSHA MSC RERE TNIP1 CACNG4 COLGALT2 MAP2K7 PDE7A RFX6 IL3 ZNF622 WASHC4 NUDT1 OTX2 TWIST2 ULK2 ARVCF CPA3 SKIC8 CNNM4 RETREG1 STK39 NEO1 GPR63 MYC CD46 WAPL NANOG DR1 KTN1 SCAF11 GFPT2 CAV1 MMD UNC50 MGAT4A FOSL1 USP46 RAPGEF3 SEPTIN6 SLC44A1 TAC1 MGMT STAG1 CBX6 SRPRA HIC1 DRD2 MFSD2A ITGB8 CAP1 NUFIP2 PPP2R1A PPP1R13B ACVR2B KCTD13 TRIP12 RIMOC1 GMEB2 VGLL4 YY1 ZDHHC21 CD19 DFFA MRTFB NFATC3 CLPP SMAD2 TSPAN9 ZNF521 SDC4 NIPSNAP3A ITGB3 COL6A3 CDH5 INSIG1 TRAPPC3 CLDN5 MON2 SATB2 TSPYL2 WSB1 INSR RNF24 CPEB4 RAB11FIP1 TSPAN7 SHISA5 HLA-G ATOSA PPP6R3 IP6K3 EML3 LY96 BCL7A ACTL6A MME SCYL3 MFAP2 PEX5L KDM7A FGFR1 GYG1 GPD2 DAPK2 RUBCNL FGF12 RNF139 CASP14 IMPDH1 ADAMTS18 CASP7 EYA4 KCNJ2 IL1A RND3 CXCL12 BOLL OTUD4 FUS WDR6 DSG1 SLC39A1 EYA2 CERS2 MOV10 LEP SMOX SH3BGRL2 STK3 ITGA8 FBXW9 CABP1 SNX6 SIRT1 BPNT1 LGI1 DPY19L4 ETS1 ERBB3 PSME4 NUP214 ESRRB MEF2A ATG9A SFXN2 SFRP1 NFKB1 CORO7 SLC25A33 NEFH HUWE1 MCMBP LIN28A CD81 SLC30A7 SLC7A11 ERLEC1 VCF1 DCBLD2 CDKN1C DAZAP2 NEK2 BCL11B DDX5 LRRTM4 RGS6 CPD OSBPL11 RRBP1 SLC39A13 CPEB3 NRP2 FBXL3 ACAT1 POGLUT1 SPTSSA EHD4 TRAFD1 TIMP2 MSTN MRFAP1 IL34 TSC22D2 SMC1A ZNF362 UBE2Q1 ATP1B1 PIK3CA SUN2 PGAM1 AXIN1 HSPD1 ARHGAP1 RBX1 RAB32 SLC25A25 TNIP3 FXR2 MIA2 MAZ KRT17 FAM13C CDH17 HNRNPF MOSPD3 COL5A2 PTPN5 TAFA5 SMARCC1 GZF1 GZMB TMEM243 SLC31A2 CDH11 CDR2L LETMD1 NEUROD6 FCHSD1 SHKBP1 SAMTOR SGSM1 KLF13 GABARAPL1 HACE1 PIK3CD DKK3 MSANTD2 RIMS3 ACSS2 CSF1 ABCB6 PRAF2 ELN PDPN PEDS1-UBE2V1 CCDC141 PDCD4 TCAF1 SRPK1 KDM5B EFEMP1 TNRC6A VEGFA SQLE FNDC4 MYEF2 LSM12 RSBN1 ZZZ3 MMP15 RAD23B SH2D3C CAPN6 ENTPD7 MEGF11 FLRT3 ACVR1B PKNOX2 KIF1C CD48 VPS54 ID4 GJA1 PPIC CASP3 KLF15 ZFP36L1 ADAM9 PTPRD SCARF2 SBF2 COL16A1 PLAUR DPYSL2 BACH2 CNTN4 NCOR2 TRIM37 WEE1 HIPK1 GNAI2 RAPH1 NUMB MAP3K8 SS18 HOXD1 PBX3 FRS2 POGK CAMKK2 ABHD2 MAFB ABCB1 AK2 TTK NR4A2 PNP RHOA CEBPA HTR2A TBX1 TP53INP2 MDGA2 TMCC1 APBA2 FBXO33 KCNQ1 SH3RF1 NTF3 LATS2 ACBD3 IRAK2 RCOR1 NBEA CCDC92 SLC25A37 NALF2 KLK4 ADAM19 SWT1 LIFR RAB40B SNTB1 ADPRS ZNF423 UPF1 ROBO2 ICOS OSBPL7 CTNNB1 FOXL2 CDC7 ELAVL2 BAK1 PDGFRA GDF9 PGM3 YBX3 DBT ZNF248 CD28 SNX33 FGF20 CHSY1 EPCAM RNF31 ESYT1 CREBRF BAZ2B ENPEP GRK6 MAN1C1 HMGA2 MEN1 C7orf25 RBM6 PPP1CC SRGAP3 MMD2 SOD1 FAM76B SERPINB9 KDM2A HLX C2CD2 UBE2F TMEM135 PABIR1 FASN TOP2A MNT EGF COL5A1 KCND2 BMI1 ASAP1 SRSF10 MTMR2 KLF4 ZDHHC17 GPR85 NEDD4 CC2D1A CFL1 PTPN12 FGFR3 CTTNBP2NL FAM135B THRB SLC9A8 PHLDB2 MMP16 PDLIM2 PHRF1 EMP1 KCTD15 PPARGC1A NCAN IGLON5 VASH1 ERBIN SORT1 MED31 ASPH SEPTIN11 AKAP19 TBXA2R CRTAM TCL1A DIABLO THBS1 SPNS1 NADK COL2A1 PPIP5K2 ATXN1 ITGB6 ATOH8 ASH2L TFEC CEBPB MPRIP LMBR1L NAP1L5 GMNN RAP1GAP PALMD BCL2L1 NAA40 CCDC25 KDR MAPK7 P3H1 DENND6A KLRK1 TET1 ANP32B NMT1 MAP1B RTKN UBE2Z ATP6AP2 GABPA ACTB GOLGA4 S1PR4 IRAK3 RTL9 GRHL1 KHDRBS3 RHOBTB1 LOX MEOX2 HSP90B1 EGLN3 EVI5 LAMC1 DLL4 MTPN PDIK1L KIF21A RELA LIPE CBFA2T3 HSPA1A WNT1 FRA10AC1 COL7A1 RNF128 ABCG2 NASP IGF2BP3 PRKCA FOXP2 RELN ID1 COL5A3 SEMA6D TRIM2 SKP2 MEF2C MARCHF7 ATP1A2 FYCO1 JMJD1C TLK1 VRTN EN2 SNX27 STK35 UBR3 CD47 CSNK1G3 NPNT IGF2R C1orf52 SLC35F3 JAKMIP1 PYGO2 PCM1 CHD6 ODC1 MAP4K2 NSMCE4A GLI1 HS3ST2 CARMIL1 EPB41L5 PER1 MAP3K3 PDCD10 RO60 CDKN1B ITGB1 CRIM1 DOCK7 MATN3 AKT1 NOX4 KCNH2 DUSP2 ADCY2 API5 KLF17 SEC62 FRY EHD3 KANK1 PLIN2 SENP1 GIT1 PPP2R5D SIMC1 GCH1 MTOR NAGS ARHGEF11 CALCR LRCH4 IQSEC2 HS3ST3B1 SOCS7 UBE4A CACHD1 CCNE2 NCOA7 NAV2 TXNDC5 ZC3H12A AVL9 SLITRK2 ANK1 AMOT HELZ2 YTHDC1 PPP2R5A PAK1 STC2 LHFPL6 SCHIP1 GNPNAT1 PC TRMT10C CREM DDIT4 EGFL7 FKBP3 NQO1 TMEM121 USP6 TAB3 FHL1 SUPT16H DEXI SETBP1 G6PD CTNNA1 INPP5D DACH1 EIF5A2 FGF3 DIAPH1 FZD3 ENO1 CEP350 ZMAT3 GPBP1L1 UTRN HLCS TLN2 TSPAN4 PFKFB3 SRSF6 TCF7 FBXL2 RXRA INS GRSF1 TRHDE SNRK PRRC2C NFIC PARG BCL9L DOCK3 ACTG1 VAMP3 PAWR ECE2 MTURN XKR6 HBP1 MLH1 RNF144A MIF EML4 PDE3A ADGRG3 EFNA1 ABRACL KLHDC3 WNT4 ANXA5 SH2D1A ST6GALNAC3 LIN28B AKAP11 PAIP2 CHD4 OLFML2A TMEM167A CELF1 FAS SLC7A10 SLC51A USP33 APBB2 FBLN2 GAD1 BAIAP2 SMAD4 HMBOX1 MYF5 MIPOL1 MLLT3 GNPTAB GRM5 CSTF3 SLC35A2 AHSG KCNA5 STAT5A FAXC FAIM CASP9 PTPN4 PPP1R12C ATP1A1 IL32 NKRF CCNE1 TNXB RAB8B CAAP1 FOXN3 SLITRK4 PRR3 ANKRA2 DTL PIK3CB ZNF827 CORO1C AGO1 FOCAD STX12 FNBP1 UBE2O RAC1 RAB40C TEAD1 NECAB1 FAF2 TIMM17A ILRUN BCL11A PPIP5K1 RALGAPA1 CCN5 COL1A2 SLC33A1 HOXB8 DCLRE1A GLYR1 YWHAE DDAH1 ADAMTS1 DHX15 TGIF1 SOX4 KMT5A ANK2 MID1IP1 ARF3 NFAT5 SP3 ITSN1 BRCA1 FOXC2 CYP39A1 IREB2 TMPRSS11F IL1RAPL2 PHGDH MYO1C AEBP2 VEGFC RING1 NUDT4 PLXND1 DYRK1B ADIPOQ SPTY2D1 PDGFRB IL6R ANKRD29 SLC7A8 CORO1B FAM117B TOB2 ADRB2 CLCN6 PDK4 CTDSPL TNFSF10 SHH ASAP2 EIF2AK2 HOXA9 HDAC2 IL12A FURIN SSH2 SGCD TWIST1 STAR PDE4A SLC46A3 CEP41 G6PC3 NME4 POM121 ONECUT2 CASP10 TLX3 SMAD3 CYP3A4 PSEN1 COL3A1 PPIB MYO19 MED12L ITPKC NREP PDHB SLC38A3 PIP4P2 SEC23B CARS1 NRK KRT16 ZBTB7B SEC61B KLK2 LURAP1L ZNRF1 AMER1 FBXW2 BBC3 CNN3 SHANK2 MAPK14 TFCP2 GABBR2 TET2 FNDC3A BTN1A1 ATRX DVL2 RAB20 BCL3 UBE4B IRS2 SGMS1 IFITM5 VSX1 NR6A1 EPAS1 SYNJ2BP SRGAP2 SOX2 HAO2 SDHC MTHFD2 VAMP2 ADA PANK1 BCL2L11 SZRD1 CRISPLD1 VCL HMCN1 RIMS4 DLGAP3 NDST1 SNIP1 HK2 ARHGEF17 PAK6 FKBP2 DSTYK GAS2L1 KCNIP3 UPF3B SNX2 NOL4L ST8SIA4 ASIC1 PFN2 BCLAF1 NEBL PLPPR1 SSX2IP PPP2CA ACTG2 MMP24 DCP1A AKT3 FAM43A COMMD2 ESR1 IGF1R PLSCR3 SMYD4 CCNYL1 CHD7 PDGFB IRF4 ADAR HOXA11 SEC63 C1orf21 GCC1 PGF SNX4 SV2A NPTX1 NUP153 SNX24 SLC41A2 ARRDC4 E2F6 MYD88 TNFRSF11A TGFBR1 CTBP2 TGFBR2 SMPD3 MYLK SMARCE1 HIF3A ADAMTS6 SLC6A1 PRKAA2 SETDB1 REV3L SLC16A2 IFFO1 CCND1 GATA4 KCNK10 EPN3 IRX5 POU4F1 EPHA7 RUVBL2 IGF2BP1 C1QL1 PTGR3 PARP8 TRPM7 CDH24 LZTS2 PXN PAPPA COL8A1 SLTM LARP1 ZNF740 NAP1L3 MMS19 CIPC ILK ITIH5 MPP2 DMRT2 CCL20 NRIP3 CRAT KLHL1 LDLRAD3 MLF1 INPPL1 MAFF VANGL1 DSE ACAP2 TIRAP ICMT USP32 CKB CCSER2 AGFG1 EDN1 HHEX PRRT2 KCTD12 CA7 LRATD2 FAM222A SPRY2 PPIL3 MAN1B1 PLK2 SOWAHA RAB8A CDC25A FOXP3 HOXA13 NELFA ADCY3 EDRF1 EHD1 REV1 NRSN1 NODAL CDS1 SAMD10 MCM2 MDFIC PAN2 CRPPA MUC1 DDC EN1 TMEM132E LYZL6 ONECUT1 POU5F1B NDRG1 TPRG1L COL1A1 MBOAT2 REEP4 SLC25A22 QKI SMCR8 CCDC71L CDK2 ZCCHC24 TGFB1 TAPT1 ANKRD28 KRT82 GOLM1 ADAM11 GDNF STK38L ZFAND5 FUT8 MAP1A FBN2 TOB1 SPARC XPO4 SERP1 DCX BCL2L2 CAMK2G ATXN3 CDKN1A FGF18 BAX FLOT2 BCL2 TLN1 KALRN ITM2B FOXP4 PLCL2 BLOC1S2 RASL12 PPARGC1B SRGAP1 ATP11C MED14 KCTD5 MEX3B STAT2 MAP3K7 ELAVL1 SP1 HCN4 MSN EPHB2 U2SURP KIT TP53 SOX5 KSR1 ANKRD13B EIF1AX ZFP91 EDEM3 PIAS3 PDGFC ZIC4 XPO6 TLK2 ORC2 IGF2BP2 RBMS3 PTPRK RHEBL1 MYCN ATG4C PAK4 SYT1 P4HTM CAPZA1 RHOB HDAC1 LOXL2 RSPO3 HMGCLL1 ROCK1 RANBP2 HMGN3 SNX1 MITF HSPA13 SMO FAM193B HADH POU5F1 TMEM245 SRF OXSR1 PHB1 SLC2A4 ARMCX2 BMP1 AFAP1 S100A1 PTGS2 GIGYF2 GLIS1 SATB1 AGR2 HLTF NFASC ADAMTS5 SLC39A11 SMG1 ABLIM2 PDPK1 GPHN CNTNAP2 MAN1A2 ACTN1 YES1 TPD52 GSTP1 POU2F3 TRAF6 PLCG1 AGT MACIR CCNG2 MYH4 CORO6 PGRMC1 CDH1 CCDC126 PDE8B ARCN1 HIF1AN ETV4 ANKRD13A PTPRU EAF1 LAMP1 MAP3K1 ZFYVE26 NME7 APPL2 CDCA4 TFRC SQSTM1 NCOA1 IDH1 ACTR1A AP2A1 MAPK10 HGS AQP11 C1QTNF6 MRPL15 SNAI1 RNGTT SHROOM3 HAT1 RNF122 MET DDHD2 ELMO1 NOTCH3 CDK4 SLC16A1 TBX21 SMAD5 LDLRAP1 MKRN3 ANGPT2 ING5 ABHD5 SREK1IP1 ZFC3H1 RCE1 SPATS2 SGPP1 GIT2 UBE2K CCN2 RABL6 F11R TGFBI UBN2 KCNMB1 ENTPD5 ADCYAP1 TUBB2A SPECC1L EYA1 FAM131B SRI EGR3 C11orf58 SLC11A2 LIMK1 KHDRBS2 CSNK1A1 FGF5 SHC1 RAB6B TPPP NR2E1 CCNQ TRAF4 ASXL1 CREG1 CAPN15 SACK1F CHMP7 AXL PPP2CB MXD4 PLBD1 KLF5 TGOLN2 DKK1 NRAS CNOT8 ERP44 CALB2 RHEB PIM1 KCNIP2 MINDY2 SNX7 SRSF1 GCLC RGS4 SPTLC2 CCAR2 LHX8 DDX46 SOAT1 SACM1L SOCS6 PGR MED13 TNFRSF10B SRC SH3BGRL3 ABCB7 ACAN IFI30 FOXO4 MAGT1 TAFA4 LRRC7 TULP4 PKM RAP1B KHSRP MEIS2 MED12 SHTN1 SPRED1 N4BP2L1 PAX3 COL4A2 TMEM25 DTYMK MAP7 FZD7 PTH1R CDIP1 CPEB1 ELAVL3 FOXP1 MUC13 POLA1 ARPC5 MYOCD KRAS GPD1L PHTF2 TBPL1 UBAC1 GTF2B ANGPTL5 NRP1 SPOPL PDS5B E2F7 SMARCD1 CLOCK NIPBL JAZF1 ARF4 NOTCH1 CFH BIRC5 FST CLEC4G SESN1 HNRNPU SEPTIN7 H2AZ2 PGM1 RANBP17 AP2M1 FSTL1 MMP11 LZTS3 HDAC4 TM9SF4 ATG13 DLL1 PTPRT BMF FLNB ANKRD23 HOXC13 TMX1 DKK2 FOXO3 TRAK2 RHOH ADIPOR1 HAPSTR1 ERG OLFM4 MTSS1 NCAM1 LSM4 CSRNP1 HDAC5 SNX16 YTHDF2 CACUL1 DMRT3 GPAM HMGB3 SLC7A1 RAB1B BLMH RUNX3 YIPF6 ZNF580 SEMA3A TOGARAM1 CSF2 JUNB FOXG1 EDAR SLC30A3 ZBTB10 POU2F1 PHF13 BAMBI CYP2E1 HSP90AA1 SYAP1 SLC1A2 TBC1D15 PSD3 CTHRC1 SOCS4 BAG2 COL9A1 ARHGAP24 NXF1 ACTA2 HIPK2 FGD6 HECTD2 GALNT7 CUL3 FAM43B IL1B SOX9 GFOD1 NGFR COL4A3 B4GALNT1 AGK RASA2 DEDD GPX7 DIPK2A JAG1 GSN MIEF1 HAPLN1 RBM4 LPP PPM1D BTAF1 CCNG1 PRDM10 NTRK3 DYNLT1 DLG4 SLC5A5 CSRP3 CCDC117 VCAN VKORC1 RREB1 RUNX2 NHLH2 FAM184A DNAJB1 ATF3 OTUD7B FOXO1 ARFGEF1 ADAMTS7 VASN FOXC1 RPS6KA5 BTBD7 E2F2 GRHL2 FSCN1 MYCBP2 KMT5C CALM2 SLC50A1 ZDHHC5 SLC38A7 KIAA1217 EML5 BAHD1 STIM2 PHF20L1 JPH4 SRSF3 JUND JAG2 FOXN2 LUC7L3 GRM3 KAT6A CCNJ CREB1 AP3B1 MAP3K12 SLC27A4 RAB14 PIK3R1 CNTFR NR3C1 ZEB1 NFE2L1 KPNB1 RAB38 MAPK1 SGK1 MAN2A1 PRKACB FOXJ2 SNX25 SPTAN1 INO80D CELF6 CSMD3 DPY30 OTULIN TRPS1 ACSL4 RNF220 HAO1 PHLDB1 IHH SLITRK1 NIPSNAP3B CPSF6 SYT9 INSIG2 POGZ RIN2 SGPP2 PDCL DEPDC1B TMCC2 MDM2 ATF1 CCN4 SORCS1 PHAX SLC39A14 OGDHL TGFB2 CLDN14 KLK10 RASD1 TIAM1 SEC24A IFNG PHOSPHO1 FLT1 VCAM1 NMT2 PHACTR4 RAB27A CXCR4 CALM1 ABCA2 FANCA CTDSP2 PTPDC1 JOSD1 ADGRL2 DHX40 SCAMP5 AKAP7 LRRCC1 UCN2 SYNJ1 STK40 ORC5 RARB JUN MYBL2 BRWD3 IGF1 NRBF2 APAF1 MYO1D NEDD9 CCNA2 NFATC4 MYO5A MRGBP HAS3 MARF1 HOXC6 UBR5 RHOC PKHD1 CCDC43 RSBN1L PNPLA6 FAM78A GARRE1 JAKMIP2 MEIS1 PLPP1 TMED5 PPP4C LMAN1 GRB2 RINT1 CBX3 NAV3 ATXN2 SLC25A28 GOLM2 PITX3 PRKRA TRAM1 FXR1 SGMS2 RBM15B XYLT1 HBEGF ACTC1 PRDM1 ARID3A BSCL2 CAMK2D ADORA2B JUP CCN1 CDK14 PTPN9 TDG ESYT2 VIM CCND3 IFNB1 CD40 EPC1 BNC1 UBE2N KCNMB2 MTHFD1L COL18A1 GFPT1 TUSC2 ACVR1C SMURF2 CCNA1 TMSB10 NKIRAS2 PPP2R1B LAMC2 TXNRD1 HYCC1 KCNE1 ANGPT1 CTNND2 MDGA1 RETREG3 PLEKHA1 PLEKHA6 PMP22 MMP13 SLC35B3 GNS RICTOR CNTNAP1 CCDC120 MYT1 NPY2R DOK1 HNF1B MORN4 CX3CL1 BCKDHA ZFHX4 SYNPO2L ITPKB EMSY CRACDL CD4 CDK6 AGO2 SF3B4 NDRG3 TAL1 ARID1A YWHAB CASC3 KREMEN1 DAZL JAK2 HES1 PDE1B PITX1 NHS BCAT2 RGS7 AP3D1 INA FMNL2 BACE1 BTG2 MYO6 TBC1D9B SMAD1 RNF19A BSN UXS1 RPS6KB1 EOMES DUSP6 LRRC1 CORO2A USP48 SLC25A24 RB1CC1 RAI14 RYBP LRRTM1 ANXA2 ADCY9 RUNX1 NYAP1 DNMT1 KATNBL1 TM9SF3 CRK ARHGDIA NR1H3 PWWP3B CCNC SP7 MAB21L1 ID2 OVOL2 TAF4 LHX6 INHBB AMOTL2 S100PBP H3-3B ARPC3 G3BP2 PREX1 PHAF1 UBE2W ISL1 LRRC8D TRAPPC8 FRMD4A ACTL6B ARL6IP6 STAU2 CBFB PPARG WNT3A DMD MARCKS BNIP3 STAM AKAP12 ZNF354A MAP4K4 TTC39A CNOT7 CDK18 DIO2 RBFOX2 PFKM SOD2 MICAL1 CNR1 ACE MECP2 PACSIN1 LMX1A PCGF6 RAB34 SLC8A1 STX5 VIRMA IVNS1ABP ANO1 SNAP23 PTH LBH DOT1L NAA25 TWF1 NF1 SLC71A1 MAP2 ACTR3 GDF6 ENDOD1 TNKS2 SASH1 TGFB3 CCM2 HDAC3 SERPINE1 FTL TSPAN5 NKX2-2 FMR1 BECN1 TRAM2 PRDM16 MPZL2 DCP2 ATP6V1H IRAK1 GAB2 ESRRG PITPNM2 SMARCB1 GALNT3 E2F5 ADGRA2 TMEM65 STARD13 ASPA GABPB2 SYT4 PPP6C NDRG4 PCDH7 RAB5B BTBD3 ADCY6 GDF10 ITGB4 CCDC28B ZBTB40 DGKH TNFRSF1A PTPRF SIK1 SPATA2 SCUBE3 ABL1 GPM6A ABCC5 GATA6 SRSF9 AGPAT4 SIN3A CACNB2 PLCE1 ZNF236 GNPDA2 PLAGL2 DOCK9 SOCS5 COPS2 TENT5C GDI2 SYT10 UBE2H SEPHS2 BICC1 STRN3 FOXM1 PEX5 COL4A6 SLC19A2 ZNF385A PPARA PRUNE1 PRRX1 UBE2V1 NAA50 UEVLD BAZ2A PEX13 SWAP70 RDX MMP9 SCAPER GPR153 ANXA4 SP2 ITGA1 HERPUD2 ITM2C ZDHHC9 PTBP1 NAIP ARNT CLCN3 XPR1 NR5A2 RFFL SLC10A3 FLI1 TACC1 CAMK1D HSF2 SEMA6A ARID4A TIMP3 F5 EPHB1 DLGAP2 ID3 HELZ RRAD ZBTB4 PRMT1 SLC1A1 CFTR MYOG GNG12 GTF2A2 TNFSF13B RELCH PIK3R3 EZH2 ADPGK MED1 LETM1 FOXQ1 SEL1L3 FAM76A PPP4R3B SCN8A FBN1 TOX PSMD7 ANGPTL2 GREM1 CMPK1 CHST1 NXT2 SOX12 TNFRSF10A CPEB2 TF FCHSD2 ABR SEC61A1 GNAI3 PPARD GPATCH8 FRMD6 SERBP1 ARFGAP1 CLTC RAB18 RBPJ PGAP2 PLAG1 PROX1 PPP2R2A GPRASP2 ARHGAP5 SELE RAB1A CYP19A1 AUH BCL6 ARHGAP21 HOOK3 NR2F2 PPID ETS2 ARMC8 CAMTA1 RNF38 TFAP2C PDGFA SH3BP4 PPP3CA UBA6 MEX3C DCUN1D5 ITSN2 KCNB2 MDFI CHST14 CTNNBIP1 YWHAZ UCP2 LIN7C IP6K2 CBFA2T2 MYRF RAD51 GLDC CTH LASP1 MANEAL MAP2K4 ATP2A2 IRF1 TNNI1 SH2B3 MAP3K14 PPP4R3A PPME1 ADAMTS3 TEK MARK3 DOLPP1 TLNRD1 MYPN FNDC3B AQP4 CACNA1C PLPP6 CA12 CLTA SLC2A3 GARNL3 EP300 SESTD1 AGAP1 MCL1 SNX15 MAP2K6 OTUD5 TFE3 ITGA6 PPP1R3D TMEM248 ZC3H10 SOFU1 EIF5 FAM177A1 CCND2 TMEM9B PCSK2 NXPE3 DNMT3A STX2 MRTFA RASA1 CDK9 SPTBN2 GNA13 HYCC2 NUCLEOLIN SCAMP3 HIF1A CADPS COL4A5 HACD3 LDHA MECOM NAA15 BICDL1 ELK1 ITCH ABCC2 ZNF644 TMEM74B DGKB ZBTB5 SNAI2 DNMT3B TRAPPC14 ARF6 RARA PROSER1 ADAMTS9 FOS HSPA1L BIRC2 OSBP2 NCBP3 SEZ6 SLC12A5 KDSR FGF10 SYTL4 ATXN10 JAK1 AHR SCD MYH1 ABCG1 CCP110 PTMA FREM2 SON EVI5L TMEFF1 DUSP5 CUL4A CYP7A1 ZEB2 ATG14 APPBP2 AFF4 LRFN2 CALU ELL2 UBE2E2 KLHL3 IER2 CCNL1 ELAC1 HOXA10 COL11A1 CAV2 FSHB AP4E1 PCDH10 TRIM32 AFTPH ERGIC2 ADRB1 DPYSL3 STOX2 PA2G4 TMTC2 ADAM17 CNTN5 BTBD10 PHF21A RBFOX3 MATR3 PRPSAP2 CNMD E2F3 AFF1 EGFR MTDH PTPRO PDIA5 PLOD1 SOST HOXB4 FGF7 MAD2L1 STAT1 GATA2 TAGLN2 MBNL1 PGM2L1 ZC3H14 PROP1 NAV1 GOT1 CSGALNACT1 PAX7 PI4K2A TOPBP1 FBXW7 NEK6 CSNK2A2 ACOT7 TMEM45B RAP2C BLCAP CREBL2 TLR2 PLA2G4A ARHGDIB ANKRD12 MYO10 FNDC5 CILK1 MIGA2 NID2 CEMIP L1CAM FYTTD1 ETV1 CSNK1G2 EIF4E PRICKLE1 MRRF TBC1D22B RCL1 DLX3 TMEM109 SMAP1 TMEM63A AZIN1 CSNK1G1 SNAP25 CABLES2 LHX5 HCN2 RAVER1 CTNND1 DNM2 PER3 HRH4 ERLIN1 P4HA2 DICER1 SLC31A1 POU4F2 C21orf91 LAMB3 ABCA1 SMARCD2 PIK3C2A

Column: 12864_2018_4492_MOESM4_ESM.xls-COMMON_TARGETS-Common_PS_TS_targets
Genes (1247): KIT RIMS4 SLC30A3 HAND2 SOCS5 EML4 CELF6 ZNF385A SDC4 UBE2Q1 ABHD5 C1QTNF6 ARF4 DPY30 UTRN CHSY1 MIEF1 PGRMC1 ABR LHFPL6 ZNF423 CSNK1A1 CORO1C XPR1 PPP2R2A TBC1D9B MAZ FSHB EVI5L DMRT3 CD47 LARP1 DDIT4 DBT SQSTM1 NAV1 RCOR1 CHMP2B OSBPL7 SOCS4 DCUN1D4 SAMTOR COL7A1 CCNE2 NEK6 PITPNM2 TRAPPC14 COLGALT2 ADAMTS3 VDAC1 UBE2N PER2 PBX3 TAPT1 TCEANC2 YIPF4 RFFL LYN FAM184A MDFI ABRACL THBS1 RAB5B HELZ SERPINH1 BACH2 TMEM121 SLC27A4 PPIP5K2 FOXL2 DFFA KCNA5 NHS ACVR2B CMPK1 ANP32B SPTLC2 TBX21 DLC1 FBXO28 JUN PDIK1L VIRMA NAGPA ASPH SNX1 P4HA2 MACIR MEGF11 JOSD1 NR5A2 CLDN1 NXPE3 ARPC5 ARID3B UBE2V1 CRISPLD1 EN1 NEDD4L CABLES2 SEC62 SP3 GNG12 UBE2W AKAP11 LIN28A CDC42 AP1G1 GNPNAT1 SOX5 DGKH TENT5C SLC35F3 DR1 INSIG1 FZD6 MAP7 ANGPT1 LEF1 GPHN BCL2L11 LOX PDE4A TET2 BAZ2A EFNA1 MMD2 SNX4 E2F2 UBE2K SEMA6A ISL1 DNAJC13 SPRY2 TRAF4 SPTSSA SCAMP5 DDX5 PHLDB2 ITGB4 FXR1 RAB20 KCNJ2 GJA1 PLEKHA6 RHOB FOXG1 PRUNE1 NCBP3 CRK APBA2 RAB38 PDGFA RHOA SHISA5 SERPINE1 CDK6 TTC39A ZMAT3 TRIM2 HECTD2 ATXN10 SMAD2 LEP ANGPT2 NKIRAS2 C1QL1 AXL ACTR1A PPP1R3D SYT10 RASA1 SH3BGRL3 RICTOR AQP11 CSNK1G3 DLL1 CDC7 GARRE1 SLC1A2 ADCY6 KIAA1217 CITED2 MEF2A TPPP BLMH DICER1 FRS2 ROCK2 HOXB4 NIPSNAP3B LMBR1L GDNF SRSF1 EIF2AK2 CTNNBIP1 AGPAT4 CAV2 TMEM245 MAP2K7 TBXA2R RNF19A MTHFD2 FAM193B GCLC SEC23B LRRC8D MDFIC KDR KLHL3 ELMO1 HLTF ADCYAP1 PLCE1 SNAP25 SLC44A1 TFRC AKAP19 CSF1 POGLUT1 SV2A GRHL1 TOB1 FOXN3 FOSL1 SGK1 CREM VPS4B CRKL PDCL NUP153 FRA10AC1 TNXB ANO1 TLN1 SP1 BPNT1 PDCD10 SERP1 MBOAT2 FOXP2 TMEM74B RNF220 FAM43B FZD3 BBC3 MYOCD KCTD12 LIN7C EPHA7 ID4 SIX1 STOX2 SAMD10 TFAP2C TOGARAM1 HSP90B1 MECOM PDIA5 PDHB RHEBL1 PIP4P2 IRAK2 FSTL1 CDC25A NCOA1 TMEM178A CLDN14 SGMS1 FAXC CKB HIC1 SLITRK1 APBB2 TMEM135 KLF5 FNDC3A YWHAE PDE7B HNF4A TFEC DYRK1A PEX5 ETV4 HHEX ANXA4 LIFR RBFOX2 UBE4A TMEM25 COMMD2 SLC25A25 AP4E1 SYNJ2BP TGIF1 CCNG2 GYG1 CADPS ARNT MAN1A2 MDGA1 IMPDH1 SLC30A7 EMB CASC3 COL1A2 TOX PROX1 MLF1 SRI TNFRSF10B PTH1R YY1 GDI2 MAPK14 VAMP3 COPS2 MYO10 SNX2 PPP6R3 GFPT2 CLTC CCDC92 PTPN4 KCNIP2 ATP6AP2 SLC20A2 CREB1 ST6GALNAC3 MATR3 RUNX2 SRGAP2 ACSL4 NEDD4 MLLT3 ARMC8 PPP1CC EIF4E HMGN3 STARD13 CNTN4 BLOC1S2 OTUD7B ADPGK IRX5 TMEM65 UNKL BTBD3 ACAT2 TRAM2 CSF2 DIABLO ZNF354A GPR37 CREBL2 HBP1 FLOT2 SMURF2 PER3 ANGPTL2 FGF7 RIMS3 BMI1 GCH1 SEPHS1 SEC61A1 SNX16 HMGB3 BMF DCUN1D5 CAAP1 TTYH2 PRKRA ZBTB4 ERGIC2 RSBN1 PPP2CA MARCHF7 SFXN2 SMARCE1 RBMS3 ARCN1 BCLAF1 VASN ALCAM CXCR4 UBASH3B LRCH4 DCX DCP1A VEGFA SATB1 SLC6A6 SMAD1 ARHGDIA SNX24 SEPHS2 AP2A1 ANKRD12 IGF2BP3 MAB21L1 STK3 CACNB2 CEBPA KHDRBS2 RANBP2 ORC5 IFFO1 SSX2IP DYNLT1 AK2 CDKN1C RSPO3 LDLRAD3 ZNF609 MEIS1 JPH4 CCN2 ADRB2 STX12 TMTC2 TMF1 KRAS ARHGAP1 NASP MDGA2 IL6ST CTNND2 TDG NRP1 SLC10A3 COL5A3 NUFIP2 FAF2 PRDM1 KDM5B NAP1L5 SMARCC1 RGS6 IGF1 HNRNPF ZDHHC21 CCNC C11orf58 ASIC1 SRSF10 ITCH TAF4 PGM3 DUSP5 EED PAK4 MBNL1 SH2D1A ERG SNX15 FAM43A FBXW9 SLC39A11 ZNF827 AFF4 COL5A1 FBXW7 MYO5A GPR63 RPS6KA4 ELN AFTPH OTX2 LBH FBXW2 MAPK1 KCNK10 CDCA4 GATA6 CYP39A1 MMD CDIP1 PSEN1 DNAJC14 SRPRA YWHAZ DACT3 RELA TNFRSF11A CTNNA1 PAPPA ATOH8 OLFML2A SLC25A24 NOTCH1 LMAN1 CEP41 LHX5 CCNYL1 PDE7A RTKN UBAC1 PEX13 CLPP ARFIP2 DIPK2A PREX1 ITSN1 SLC6A1 ABHD2 ICOS DEPDC1B TMX1 LASP1 YTHDC1 NR3C1 HBEGF FOXQ1 GREM1 DSE PAN3 CCDC43 FKBP3 SH2D3C ZC3H14 PTEN SLC35B3 APPBP2 HAO1 SESN1 IL1RAPL2 NRSN1 NKRF TMED5 PIP4P1 IKBKB LIN28B BTAF1 PPP3CA TUBB2A MSTN KCNMB2 RHOBTB1 HOXB8 KMT5A NR6A1 SNAI1 TACC1 CELF1 ZFP36L1 VRTN CABP1 ESRRB MSN MCMBP SEMA6D GDF10 STAT3 FAM177A1 TIMP3 STIM2 TMCC1 TGFB2 SIK1 YES1 GPRASP2 TAB3 NUDC ARHGAP24 PRDM16 SNRK TAGLN2 ITGB8 CCNJ PPP2CB RETREG1 NTF3 PPIC FGF5 TMEM169 LRATD2 AEBP2 AGO2 GLTP TNRC6A LSM14A RRBP1 HIF3A SCHIP1 UBE2Z GPM6A SOX9 VANGL1 ETS2 EOMES SMAD3 N4BP2L1 ANKRA2 FOXN2 FLT1 CASP7 STAM TNFSF10 GRK6 PC FAM13C CLOCK RALGAPA1 LOXL2 AGO1 ACVR2A RUBCNL CAPN15 UNC50 COL6A3 HDAC1 EIF1AX FOXO1 MAP4K5 NDRG3 TTC7B ACBD3 RARB FBXL3 CREG1 NECAB1 GOT1 SEC61B FGF2 TGFBR2 PSMD7 FBXL2 FYTTD1 CREBRF ADD3 PEX5L PLK2 RCE1 SRSF9 RASD1 RAP1B SRSF3 SPRED1 TSC22D2 BAX SRGAP1 HSPD1 MICAL1 PLBD1 SLTM TLK1 PRR3 ZNF644 FLI1 TCF7L2 RAPH1 TMEM128 RNGTT DBNL NOVA1 AGFG1 EML5 PLEKHA1 SDC2 DIO2 IL34 PTGFRN MARK3 CCN1 MPZL2 CBFA2T3 PLA2G4A MAP2K6 SYNDIG1 NET1 PLAGL2 SELENOI STRN3 LAMP1 NSMCE4A REV1 TENM1 GNA13 CBX6 SHKBP1 UBR5 ABCB9 UBE2E2 PLPP6 MFAP2 SH2B3 KALRN TGFBR1 ETV1 CHST2 INA CHST1 USP48 EMP1 IL6R SATB2 NID2 SOCS6 CTTNBP2NL STK39 PGAP2 COL2A1 AZIN1 LGI1 SP2 NUDT4 TNFRSF1A G6PC3 RELN CASP10 CTBP2 BCL11B INHBB COL4A5 STK35 SS18 MRRF ABL1 SMARCD2 TMEM109 ID1 ADAM19 ADA KLF13 AP3B1 TOB2 PPP6C IREB2 WNT3A LHX8 RHEB CDH24 RNF138 ATXN1 DTX1 PHF6 PPP4R3A RFX6 NFAT5 HOOK3 MAML1 SMIM14 CDK13 PWWP3B RAP2C TNFSF13B ZC3H12A MYLK NEDD9 ATG5 WASHC4 LETMD1 ATXN2 BTG2 MAGT1 MSANTD2 VCAN E2F7 ZBTB5 UXS1 RAB34 PPP4C SEMA3A PLOD1 FAM78A RAB6B CNOT7 ARPC3 SLC7A10 TMEFF1 MID1IP1 BAK1 PMP22 DKK3 EPC1 COL11A1 BDNF POU5F1B NRIP3 NR4A2 VAMP4 IDH1 ITGB1 HMBOX1 DDAH1 ADAMTS9 LZTS2 C2CD2 DVL2 SLC71A1 SLC25A37 HOXA13 MED12L NUAK1 INO80D RNF144A DLGAP3 NRAS PGM1 REV3L JAKMIP2 GATA3 MYPN DOLPP1 PCM1 GABPB2 MCL1 XKR6 TESK2 PTGFR COL5A2 MMP15 SLC22A7 SREK1IP1 ELAVL1 SIRT1 CDK14 UBE2H SLC31A1 MYBL2 RSBN1L CAPZA1 MEIS2 CHIC2 CDKN1B RASA2 SOCS1 SUN2 STX1A PALMD HMGA2 PYGO2 CBFB PLAG1 COL9A1 PTPRK PDPN NAA50 FNBP1 FN1 KATNBL1 FREM2 SLC41A2 PIM1 ADORA2B APLP2 JAZF1 PIK3R1 C7orf25 MARCKS FNDC4 SMARCD1 TIMP2 NRK ZBTB10 ANKRD13B TRHDE TMEM167A STK40 SLC8A1 STMN1 HYCC1 RANBP17 ACTC1 ANKRD13A COL4A1 NFE2L1 ETS1 C21orf91 AKT3 HOXA11 POGK HNRNPU PAIP2 FOXJ2 TBX1 SLC2A3 MYCN ADAMTS18 SPARC KLF4 BICDL1 PPID SGPP1 BTBD7 PAN2 HOXC13 ANKRD28 MOSPD3 COL4A6 BAZ2B PAX3 SF3B4 FOXP4 FRMD5 VAMP2 PLXND1 DAB2 GZF1 DNAJB1 MYO1C NREP ACTR3 NAA25 PTPRU TRPM7 FGFR1 GCC1 E2F3 ASF1A SGMS2 BAMBI ING5 GARNL3 SACK1F ELAC1 LZTS3 COL15A1 CEP44 VPS54 PI4K2A ICMT MIER3 LDLRAP1 GALNT7 ITGA6 PABIR1 MKRN3 SMAD5 POGZ RETREG3 YTHDF2 ACAP2 SZRD1 CCDC117 RNF24 KANK1 DNMT3B DLX3 H3-3B ZEB1 TET1 MPP2 COL4A3 PDGFRA FNDC5 PDCD4 FAM117B MTDH KCNIP3 VEGFC SH3BGRL2 PCGF6 SCAPER NUCLEOLIN DNAJB11 GMEB2 RAD23B MON2 TWF1 LPP EIF5A2 HDAC4 G6PD CCNK HOXA9 NOTCH2 FGF18 GABARAPL1 IGF2BP2 ARRDC4 POU2F1 GNAI2 FOS CHD7 FOXO3 SMAD4 LAMC1 PPARGC1A ARF3 RUNX1 IGF2R DMRT2 PFN2 AP2M1 ERLIN1 HACE1 SENP1 BCL2L2 NR2F2 NAA40 CALB2 COL1A1 KCTD5 SNIP1 RYBP VIM GLIS1 MITF RRAD GPAM MAP3K7 SUPT16H LMX1A BICC1 SNX7 SS18L1 NIPSNAP3A PTGR3 PHACTR4 VASH1 PDGFRB AMOT SERBP1 CERS2 H2AZ2 CPEB3 NXT2 STC2 MTMR2 CCDC126 MEX3B SKIC8 TNKS2 PPARGC1B ELF2 IPO11 YBX3 RBPJ ACTB C1orf21 FMR1 AHSG WEE1 CLCN3 ARF6 PRKAA2 ITGB6 HS3ST3B1 RAI14 NEUROD6 RNF38 CNOT8 FAM76A KDM3A MET DLGAP2 CASP2 UBN2 SEC24A SACM1L CLTA CALCR PHAX FBN1 PDE3A FOXC1 CAP1 TBC1D15 FAM76B ATP6V1H YPEL3 PEDS1-UBE2V1 SPTY2D1 NEUROD1 ANXA2 ENTPD7 CCND2 MAP3K12 FSCN1 UBA6 JAG1 ZFP36 CNR1 IP6K3 PDE8B BECN1 HAS3 TAFA5 FGF10 ST8SIA4 REST CNTNAP1 HYCC2 ADAR COL3A1 NMT2 COL8A1 FOXP1 ATF1 PDGFC DYRK1B FBXO33 PPME1 ENTPD5 STAT1 PTBP1 BMP2 BRWD3 LRRTM4 SHC1 YWHAB SMYD4 RAB1A GAB1 CNN3 MMP16 SOX4 MYH1 RAB18 ZNF580 CACUL1 USP33 WNT4 KTN1 SHH POU2F3 ZBTB47 ZNRF1 DHX15 ACTG1 GTF2B CPEB2 NAV3 CAPN6 FGF12 EGFR MIPOL1 PIGZ DUSP2 RHOJ QKI ZC3H10 HIF1AN ATOSA TXNDC5 CILK1 PRRT2 HMGCR SNX25 SORT1 AMER1 ADAMTS7 ANK2 STK38L SYT1 ADAM12 CTDSPL MYO6 PPM1D LRRC7 HAPSTR1 GSK3B POU4F1 TBPL1 SCYL3 PRKACB FBLN2 SIMC1 LUC7L3 PLCL2 MXD4 KHDRBS3 MGAT4A HIPK1 TPD52 FUT8 PIK3R3 E2F5 KMT5C DUSP6 JAKMIP1 ASH2L BCL2 C1orf52 CSNK1G1 NHLH2 NME7 NFIC RB1CC1 FRMD6 GPR85 TSPAN7 LRFN2 GABPA RNF122 CPEB1 GNAI3 HLX GALNT3 ACOT7 RAB27A RBX1 CA7 DCP2 SESTD1 RO60 PAWR CAMK2D ARMCX2 IVNS1ABP ONECUT1 HAPLN1 SFRP1 CCDC71 NUMB ESR1 RUNX3 SYT9 COL4A2 ENPEP PDLIM2 IFI30 TMSB10 UBE2F HLCS RAVER1 ABCB6 PRKCE SYAP1 KCNMB1 CDK18 TM9SF3 DNMT3A ZDHHC17 HIF1A SOX12 NCAM1 WNK3 KCTD13 SPATS2 DACH1 ARHGEF17 SMPD3 DIXDC1 EIF5 STX2 SOCS2 PTBP2 CCDC25 PAX7 ONECUT2 NME4 PPP2R1B AKAP7 MINDY2
